Paper: PMC13562344
Gene lists read by software from the paper's tables and supplementary files (Rummagene). Names were converted to human gene symbols, whatever the organism studied; row order is not kept.

Column: 406_2026_2302_MOESM1_ESM.xlsx-4-Unnamed_12
Genes (75): VAMP2, RANGAP1, KIF21B, DAG1, ANKK1, PSMD14, STK24, TOX, ZKSCAN7, ZNF852, INSYN1, RNF123, CELF4, USP4, EYA2, IL19, INAVA, TTC12, CIMIP7, ASIC2, RPS6KA5, GRIK3, TENM2, TCTA, GPX1, EP300, ZMYND8, SLC25A17, CACNA1S, NCOA5, DRD2, KLHDC8B, GPC6, ETV1, TOPAZ1, DYRK1A, SLC35D1, SGIP1, KIF15, IL12RB2, RHOA, OTUD3, SOX5, CNOT4, OLFM4, NKAIN2, NICN1, MIER1, APEH, ZC3H7B, IL10, MCHR1, SLC12A5, NOS1, NKD1, TCAIM, OTX2, NCAM1, MAML3, NOD2, ZNF445, IP6K1, BSN, RERE, DYNLT5, TGM4, TBC1D21, IHO1, AURKB, ROBO2, GNA12, IGSF9B, L3MBTL2, STRA6, CHADL

Column: 406_2026_2302_MOESM1_ESM.xlsx-6-MAGMA_analysis
Genes (76): TCAIM, AMZ1, CACNA1S, TTC12, KIF15, TOPAZ1, GPC6, NKD1, DAG1, OLFM4, RPS6KA5, ANKK1, NOD2, TBC1D21, TGM4, RANGAP1, TCTA, INAVA, OTX2, KLHDC8B, IL19, USP4, CIMIP7, STRA6, MAML3, EYA2, NKAIN2, TENM2, GPX1, DYNLT5, ROBO2, ZNF445, RERE, ZC3H7B, DYRK1A, TMEM42, STK24, VAMP2, NICN1, ETV1, SGIP1, GNA12, NCAM1, CELF4, RBX1, CHADL, IP6K1, BSN, KIF21B, TOX, NOS1, ASIC2, L3MBTL2, APEH, ZNF35, DRD2, RNF123, XPNPEP3, ZKSCAN7, PSMD14, IHO1, ZMYND8, SLC12A5, SLC35D1, EP300, ZNF660, MIER1, ISLR, AURKB, SNX20, NCOA5, PER1, RBFOX1, CNOT4, RHOA, IL10

Column: 406_2026_2302_MOESM1_ESM.xlsx-6-Unnamed_8; 406_2026_2302_MOESM1_ESM.xlsx-8-The_intersection_of_MAGMA_and_SMR
Genes (77): AMZ1, ZC3H7B, CNOT4, INAVA, ZNF35, SGIP1, EP300, TOPAZ1, RPS6KA5, DYRK1A, TBC1D21, OTX2, GPC6, ANKK1, EYA2, TMEM42, USP4, PSMD14, ZNF445, STK24, TCTA, KIF21B, DRD2, ZMYND8, NKAIN2, NCAM1, VAMP2, CHADL, ASIC2, BSN, GNA12, ZNF660, ISLR, RNF123, PER1, AURKB, STRA6, RBX1, IHO1, OLFM4, ROBO2, NICN1, KIF15, NCOA5, NOS1, DAG1, CACNA1S, SLC35D1, ZKSCAN7, TOX, RBFOX1, TTC12, GPX1, TENM2, ZNF197, NKD1, MIER1, CIMIP7, RHOA, RERE, KLHDC8B, RANGAP1, SLC12A5, L3MBTL2, IP6K1, CELF4, IL19, SNX20, TGM4, NOD2, XPNPEP3, ETV1, DYNLT5, APEH, TCAIM, IL10, MAML3

Column: 406_2026_2302_MOESM1_ESM.xlsx-7-Unnamed_1
Genes (228): YLPM1, PRR16, PPP2R2B, COMMD8, PSMB4, POP7, WIPI2, TRIM28, SLC41A1, STAU1, MARCHF9, CNGA1, SPPL3, AVIL, STOML1, ZGLP1, DLST, SDK1, VAMP2, CXXC5, MEI1, GATAD2A, PSEN2, MTOR, AMZ1, CSTPP1, GLYCTK, TM9SF4, KIF3B, WDR55, GNL3, ASXL1, ETS2, IRF5, KLHDC8B, ARL6IP4, STMN3, STIMATE, TEF, SEC16A, FADS1, GPR84, TSFM, GIGYF2, MZF1, PCDHA4, SLC25A17, TSPAN31, PPP3CC, PDIA6, EP300, P4HTM, ISLR2, TKT, B3GLCT, PRKCB, NIPAL1, GAL3ST4, PLOD3, SLC25A39, ILRUN, ACVR1B, FURIN, C3orf62, AMT, PACSIN2, GPR27, PTPRU, CARD9, ARFGAP3, PMPCA, OS9, IRF1, SLC12A5, CTC1, COP1, INPP5B, ZNF445, POGZ, NTAN1, PPP6C, LIN28B, RERE, FCGR2B, PCDHA8, CUL2, TMX2, GGPS1, POLR3H, BAD, SCRN1, EEF1AKMT3, NDUFA2, P4HA2, UBR5, NOL4L, DYNC1I2, MSTO1, ITIH4, FCN1, CLP1, RORC, MIER1, TRIM8, PGM3, APEH, KLF7, ESAM, ACADVL, ACAA1, INPP4B, SLC25A12, MPHOSPH9, PPP1R13B, RETREG2, YWHAB, SLC60A2, GMPPB, NFXL1, PARP10, PPP1R16A, CCND3, ICOSLG, INAVA, SLC35C1, TP53I11, FCGR2A, PCDHA7, MYRF, PCCB, GPX1, INO80E, PCDHA2, CORIN, CYP7B1, TMCO6, RPS6KL1, VSIG2, PM20D1, TRAF3IP2, BSN, MST1, YY1AP1, METTL1, CNPPD1, FAM47E, DAP, NUDT1, RRN3, BLTP1, ITIH3, TTYH3, NUCKS1, NEK4, ZDHHC5, NT5C2, GPR25, TRAF3, NPEPPS, ANGPTL7, IMMP2L, IL10, PTPMT1, FADS3, DVL2, AURKB, ABCB9, DENND1B, TXNL4A, RABEPK, MED20, ZKSCAN7, ESR2, GOLGA1, PLAGL2, YPEL3, PCDHA1, ZMAT2, ZC3H7B, ITGA4, YJEFN3, ARL17A, BAG5, TM6SF2, PTPRF, RPL13A, COL7A1, STYX, ESYT2, AREL1, DAG1, LRFN5, ZNF660, SNX20, CSDC2, ZNHIT1, B4GAT1, MAU2, DAP3, RMDN3, ANKK1, KDELR2, IER5, STK24, IHO1, HARS2, FRS3, CKB, KIAA1143, PABPC1L, IGLON5, NSF, LRGUK, EFR3B, ALG10, NEGR1, TMEM258, CSMD2, CHD6, RWDD2A, SLC26A6, ADAM15, CELSR3, INAFM1, MTRFR, IL1R2, ZNF197, FAM120AOS

Column: 406_2026_2302_MOESM1_ESM.xlsx-8-Unnamed_1
Genes (229): TMCO6, ICOSLG, IRF1, STK24, VSIG2, ACADVL, METTL1, ITGA4, RRN3, ADAM15, PCDHA2, FAM120AOS, INPP4B, RPL13A, BLTP1, ANKK1, GMPPB, GNL3, STYX, KLF7, NPEPPS, YJEFN3, IL1R2, MARCHF9, PPP6C, ALG10, NIPAL1, LRFN5, GPR27, STMN3, TRIM8, ESYT2, SLC60A2, PCDHA8, PLAGL2, BSN, ACVR1B, INO80E, BAD, P4HTM, ESR2, ASXL1, SLC25A39, RWDD2A, CCND3, RABEPK, ISLR2, AURKB, TM9SF4, IL10, STIMATE, EFR3B, INAVA, PPP3CC, RORC, FCGR2B, PARP10, NUDT1, PCDHA4, TRIM28, NEK4, YY1AP1, LRGUK, KIAA1143, AMZ1, HARS2, INPP5B, COL7A1, SLC25A17, NEGR1, C3orf62, GPR84, PDIA6, IER5, KLHDC8B, SPPL3, PPP1R16A, FCN1, CNPPD1, UBR5, PACSIN2, YLPM1, MST1, PPP2R2B, ZNF197, IHO1, OS9, ETS2, TEF, MAU2, TMX2, FURIN, CNGA1, GPR25, ABCB9, DAP3, TM6SF2, PCCB, DVL2, PM20D1, PMPCA, CXXC5, STAU1, MPHOSPH9, YPEL3, WDR55, PSMB4, CSDC2, TSFM, PSEN2, LIN28B, DLST, PCDHA1, DENND1B, CSMD2, RPS6KL1, NSF, MZF1, CYP7B1, MED20, TTYH3, APEH, GAL3ST4, MSTO1, NDUFA2, GOLGA1, CSTPP1, DAP, ACAA1, IRF5, FAM47E, B4GAT1, GATAD2A, ARFGAP3, TRAF3IP2, RMDN3, SLC25A12, SEC16A, IMMP2L, SLC26A6, CELSR3, SLC12A5, PPP1R13B, FADS3, ITIH3, ZMAT2, LYPD4, ITIH4, GLYCTK, PABPC1L, ZKSCAN7, FRS3, P4HA2, NUCKS1, ILRUN, SLC35C1, RETREG2, CLP1, POGZ, MTOR, ZGLP1, CUL2, POP7, WIPI2, PRR16, IGLON5, TRAF3, CKB, BAG5, PCDHA7, AVIL, SCRN1, CARD9, RERE, TKT, PTPRU, ZNHIT1, FADS1, NFXL1, FCGR2A, PRKCB, SLC41A1, POLR3H, VAMP2, AREL1, ZNF445, PGM3, SNX20, NOL4L, TMEM258, MIER1, ARL6IP4, ARL17A, ESAM, B3GLCT, YWHAB, GGPS1, COMMD8, TP53I11, ZDHHC5, MEI1, INAFM1, EEF1AKMT3, MTRFR, CORIN, GIGYF2, TSPAN31, NT5C2, GPX1, CHD6, SDK1, DAG1, DYNC1I2, AMT, TXNL4A, PTPMT1, CTC1, KIF3B, EP300, MYRF, PTPRF, COP1, KDELR2, STOML1, PLOD3, NTAN1, ANGPTL7, ZNF660, ZC3H7B

Column: 406_2026_2302_MOESM1_ESM.xlsx-8-Unnamed_2
Genes (21): IL10, MIER1, KLHDC8B, APEH, ZKSCAN7, BSN, GPX1, SLC12A5, VAMP2, RERE, STK24, ZNF445, DAG1, AURKB, ANKK1, AMZ1, ZC3H7B, EP300, ZNF197, ZNF660, SNX20
